Paper: PMC12619835 (part 7 of 10)
Source: Rummagene, which extracts columns of genes from supplementary tables. Genes are given as human symbols even where the study used another organism, and not in the table's order.

Column: 41467_2025_66007_MOESM8_ESM.xlsx-RUVBL1_peaks_BxPC3_only-Gene_Name
Genes (1832): MADD KCNG1 ADAM11 ATP2B2 MAP3K10 ZNF736 MTARC1 E2F3 IGSF9B ZNF600 CNOT2 HOXB13 EYA2 TCAF2 CTSL RPL11 GXYLT1 WDR73 TMEM38B ATG3 AVPI1 FOXN3 ANKRD9 ZNF557 HTR1D DLG2 PLAUR VPS51 PABIR1 COL22A1 TBC1D17 AGPAT1 ABTB3 ACOT11 ZNF765-ZNF761 SOCS4 OLFM1 ACAD11 CASP2 FOS TMEM184B GABARAPL1 KCNK3 HYPK SKIC8 AP1AR NAB2 MYEOV PQBP1 TFE3 CIB3 LIG1 BCL2L12 CPT1C SARDH SUN2 ZNF784 RAD52 SLC27A5 CDK14 UCHL3 RPL21 NINL IER5L PPIE DAPK3 TFAP2C KXD1 NKX6-1 SLC12A7 LAPTM5 LRRC23 FN3KRP PBX1 MEA1 ATP11B PATJ ZNF362 POGLUT1 SNX4 BMX QRICH1 FHIP1B C6orf120 KCTD20 C1GALT1C1 ATG14 GAPVD1 RPS19BP1 MYO3B NCAPH CADM2 MYBPC2 NABP1 CCL22 TAF6 GADD45B TTC8 PPIB ACLY ACTG1 SH3RF2 HLA-B TMPRSS13 SLC25A25 SMAD3 C11orf24 ERICH1 ZSCAN22 YIF1B ULBP3 PARP6 PPP6C DBN1 SNTA1 OSBPL11 CYCS COL6A1 SAT2 KIFC1 SPEN WDR53 PPL TMEM221 COMMD1 ARTN TIMM10 C1orf50 FAT1 GPBP1 NACC2 ZNF417 CD2BP2 ELMOD2 PLCL1 GLUL RNFT2 LHFPL5 CITED4 SSR1 PPP1R42 SLC43A1 FANCC NPAS1 GBX1 USP22 EFNA5 SMAD6 CFL1 TSHZ2 UQCRFS1 EIF1 FOXK2 PTK6 GSN GFOD2 GIMAP5 SHD PPCDC PSD2 HIF1A DDTL APOLD1 MANBAL NDUFAF3 SYT5 XBP1 DTD1 BTG1 NMBR RRAS2 DDAH1 ZNF423 CAVIN4 PRKAA1 PHACTR1 TOP1 DLGAP4 PARP14 GPR107 ESR1 SHKBP1 DDOST ZBTB43 MTMR3 CNOT8 RFLNA RUMY3 SYT17 ARHGAP8 CCDC97 MYOM1 STX7 SHOC1 S100PBP NCAPG2 CHST1 CAMTA1 FPGS WDR47 HAAO RXRA PLCD1 PAIP2B TTC33 FARP2 SLCO4C1 VWF VGLL4 RARA BDH1 PLEKHG2 TRIM26 OCEL1 CDK16 C4orf33 APH1B ZNF282 KLHL8 CD63 SERPINB8 KLK6 NCOA5 PIN4 HNRNPD ZNF234 MAST4 MED25 TEX9 PSMB3 RALBP1 IFFO2 C18orf32 ORAI3 VWA3B FGF21 ACAA1 CYB5B CDC14A SACK1A NCF1 GJB5 CATSPERE NARS1 NQO1 EXOC1 NCAPD3 INAFM1 CD3E KNL1 PCDH9 ATOSA SPATA12 SPMIP1 GRHL3 VKORC1 MPHOSPH6 NFIA MAP2K3 AP2S1 FIBIN ISY1-RAB43 TOX4 BANF2 ZNF529 TPD52 GRIN2D MFSD8 PRF1 BSN SPATA13 RPH3A KRT80 BAX CERS6 LAMA5 ZNF575 CYP2R1 RPS19 ZNF48 BFAR ZNF552 LIMK1 MRPL15 SLC4A11 ELP1 MOB4 TENT5B COPS3 STING1 AUH FBXL8 SV2B ZNF888 OXCT1 PMPCB CPLANE2 TBC1D1 SRSF10 NRGN RPL35 MFSD2A CABIN1 GBA1 VPS18 NME7 HEY1 DCLRE1B ATP6AP2 PREX1 TERF2 CFAP161 TTYH3 NUDT19 KLHL24 SLC2A10 EPS8 TSLIG3C MAP7D1 GDF9 RPS6KA4 ZNF616 C19orf81 RTN3 ANKRD12 RAPGEF3 ACTB HCN1 GATA4 FANCM OPRM1 RNF31 FCHO1 BTBD3 ALG14 ZNF442 CPLX2 FBXO25 MR1 TMX4 ARHGAP18 RPS6KA1 PRKD2 SLC43A2 SHANK2 HOXC13 NIP7 CHRNA4 SUB1 GRK7 TGFB1I1 ZC3H12D NEDD4 CLN5 NR1D1 ZSWIM9 GALC ADNP2 RAVER1 PPP6R1 VAMP3 PRSS8 CRK DCD HAUS8 AIPL1 MNMIP1 FBXO16 TCTA ZNF513 CPNE8 PRPF6 SLC22A11 PTGES3 SIGLECL1 CYP2S1 ALG10B C19orf73 HARBI1 GGA1 DACH2 NR4A2 COPRS UNC5A NALF2 BLOC1S5 SLC8A1 ZC3H4 KCNMA1 ROR1 HP1BP3 BLVRB WSB1 GPR137 HABP4 ZNF761 BRCA2 PRR12 SEMA6C ZNF567 VAPA HAS2 INPP5A DCPH1 ZBTB40 LEP HSPA13 EIF5A2 GDF2 HINT1 LSR GCNT2 CFAP58 EPHA2 IFNAR1 URI1 ZNF223 PHKA1 ASB7 WDR7 PSKH1 CPA6 KDM2A ACAD9 RNF41 RNASE12 CIB1 MAGEF1 ZBTB10 BEND3 ZNF212 HMGN4 AHCYL2 PSD3 GNAI3 MYPOP AKR1E2 H4C3 TCEANC LRATD1 SLC35B1 NANS ACP7 IL12RB1 PIGN TRMO RSRP1 MNX1 SHMT2 ZBTB8B PRKAA2 PHF20L1 TIFA PLCXD3 BLOC1S6 CHPF2 RELL1 CAST NDUFB9 FAT2 CUTA PAGR1 OXR1 SAMD9 HDAC6 MRGPRX1 ZNF304 CENPQ INVS SNX1 HLA-A PDHX NECAP2 ZNF383 FBXO22 WDR36 CCDC167 NTN5 RGL1 PREP KDM8 RHBDD2 ZNF547 PPP1R12C POC1A CRISPLD2 AGRN PHTF1 SATL1 GPR85 SPHK2 NUDT8 BCAT2 CFAP54 PIGA RPS5 SLC38A8 UBR2 MRPS16 LYPD3 CIC TRIM9 DMKN ZBED4 ZNF628 CKM MLN TRAPPC8 KHDC1L GCLC LRRC8B PARP4 SYMPK TIPE1 SOWAHC UQCRHL ATOSB RBM6 PRSS3 MYL12A NOS3 A2ML1 SLC25A33 AACS STOML1 MSANTD3 TEF FKBP5 GGPS1 UCKL1 PODXL STPG4 GSK3A CNGB3 RPL29 KHDRBS3 PMM2 FSCN1 CKAP5 TSPAN9 CTDSPL2 RAD18 HSPA1L MUTYH SRD5A1 PAX5 ELF3 DAB2IP PSMD8 MC1R TPSD1 SNN MPRIP SETD1B PRXL2B EEIG1 BICRA LIN54 HHIPL1 LSM4 PLEKHO2 ENPP5 CAMSAP1 ZNF180 ZNF28 DRAM1 POFUT1 RUNX1 FBRSL1 BRD2 PAK4 COQ2 USO1 SBK2 RHOU ACSS2 B3GAT3 ANKRD33B IZUMO4 JPH1 CHID1 ARNT UTRN HIF3A CEACAM19 DLD COA3 AURKAIP1 ZNF551 TMEM245 POM121L12 ZFAND6 SLC1A5 PLEKHG1 GCNT3 TFPT MYADM DPP9 ZNF850 STK35 IRF2BP1 DHODH LRP12 ZNF345 PPP1R3C PCLO C1orf141 MYG1 MFSD11 ZNF347 POLG TAPBPL AKR1B1 ZNF549 RGS2 CAVIN3 SMIM12 LGALS3BP PITX3 TICAM1 TSPAN3 MTCL2 LRRC8D LBHD1 NID1 SIX5 DHFR2 ZNF462 PPP1R37 BCL10 CASP8AP2 FOXO6 ZNF444 AQP4 YWHAB CS TMEM167B BSG KHNYN ZC3H8 MAP3K7 TXLNB PNMA8B UBE4B CNOT6 NTAQ1 PPM1D ZNF219 ONECUT2 TJP2 PRDX3 ANKRD7 ISCA1 RBP1 FOXP1 HSPH1 SLC25A45 INCENP VCAN APLP2 DFFA PNPO YBX3 CTU1 MEIS3 SSU72 IVNS1ABP KLF4 C13orf46 MTHFSD LMBR1L OTUB2 ACTN4 CNTROB SGMS1 ADTRP DAW1 MED13L NCOA3 MECP2 ARL6IP6 BMP6 GHITM FAAP20 TMEM134 RAB14 TRIB1 MTSS1 AKR1B15 DET1 RABGEF1 STK38L DNAJB6 POLR1E PAFAH2 ZNF367 HSD17B10 CCNO KAT8 RUNDC1 CLSPN ALCAM GDPD4 PTPA HROB PTPRH RACGAP1 CD19 GRWD1 TSPAN4 CAV1 MTHFD1L ABCA7 BNIP3L FBXL2 SLC25A32 COX17 PTP4A2 H1-2 TBX15 YTHDC2 CEP20 ARHGEF19 DEDD2 ERVMER34-1 RPL23A CNDP2 PACRGL IZUMO2 ERCC6 TK2 PRRT2 NCBP1 PLIN3 UBE2I TRAPPC3 LENG8 ZFYVE19 CHD9 NINJ2 OR8B8 CLDN15 SLC35E1 PABIR2 XPO1 KLHL26 SHISAL2B ARMC9 RPS24 PTPRF CGB1 DHX34 NETO2 GRB2 ODAD1 NOM1 CNTRL ASXL1 MTURN TMEM33 PFDN5 LNPK KRT78 ZNHIT6 TSKS LDB1 CTSZ IRGQ TENM4 SASH1 TLE3 HOOK1 USP14 ZNF579 SORBS1 GOLGA3 GP9 GOLGA6L7 MYBL1 SLC6A1 FAM111A SLC13A4 UBE2V1 EIF3K RAB11A TAOK3 CXXC5 TRAF3 MSX1 ZNF787 DBF4B LIN7B BCL2 SVEP1 MMEL1 NSFL1C NID2 TRIM16 FADS6 EFNB1 TMPRSS9 AHDC1 FAM90A26 DDIT3 VAMP7 ZNF491 EEF2K LIPC PAFAH1B3 ANO8 ZNF112 FUZ HAUS5 NIPAL1 SUN5 SLC2A4 LGALS1 LRRC58 LYPLA1 RGS3 RAB3IP PPFIA3 ARL6 TARBP2 B2M SNX30 BMAL2 EDC3 CDK5R2 JPH2 GMPS ALDH1L1 TMEM52 NFKBID SLCO3A1 KHDRBS1 KRAS SLC31A1 MAP4K4 CCDC82 CYTH4 TP53BP2 ERGIC3 PEDS1 ZNF160 PTPN1 PLTP IREB2 ESYT1 PAK6 NEDD9 BBLN EVI5 TXN2 ZSCAN20 BICD2 B3GNT5 SRL PSRC1 LMBRD2 FBXL13 ZER1 FLNB MED8 ADRB1 BZW2 SLC27A1 PTOV1 NUMBL SNTB1 TMEM217 SEMA4B BRMS1L GSDME OGFOD2 EMP2 ATP5MC2 CLMB EBPL TSC22D3 SYT12 MEN1 SLC16A4 CDC50B FGF19 NKPD1 RAB21 THY1 APLP1 COX6B2 CDC20B PTPRG FSTL1 MYO15A PIP4K2A SERPINE2 U2AF1L4 RSL24D1 ZNF79 SERTAD1 GCNT4 POLR2H MRM3 LYPD5 FMC1 RNF122 CCDC6 ZNF226 BCLAF1 WFDC1 ST6GALNAC3 ZNF134 DIP2A RPS6KA3 PIK3R3 AP5Z1 PLAC1 CXXC1 CCDC9B MEF2A DKKL1 NDUFS5 GLI1 GPCPD1 USP47 SDHAF1 DZIP1L UBASH3B IFRD1 NLRP1 LMNTD2 ZNF75A PWWP2B ATF7IP MED28 ATP1A3 CSAD SCOC RPL10 TMEM87A DYNC2I1 ARMCX5-GPRASP2 PARD6B PODNL1 MINAR1 L3MBTL1 TOR2A CFAP92 KIAA1143 NDUFB11 S100A11 IGFL3 KLK8 AGAP3 PRPF19 MCTP2 PLD3 AGTRAP TNRC6C RNF8 HLA-C FASN GPC1 TMEM40 CELA3B TRIO E2F2 SGO2 CLEC3A CCR7 PILRA NCEH1 CDK4 GADL1 MRPL55 CHCHD6 GCAT POGZ ZNF791 CRABP1 H2AC14 USP48 NCAM1 CTSV PAICS KPNA2 UBIAD1 ETV2 HNRNPUL1 BMF ARHGEF1 PRMT2IP INTS6 COA7 ZNF610 GPRIN1 PRKAG2 LRIG1 RGS16 ZNF805 TMEM62 RFT1 MED17 ZFP64 POLM OAZ1 HTR6 PA2G4 DHRS4 ZNF697 COPS2 FIZ1 MRPS11 CRY2 FAABTP ERVFRD-1 EPHA7 DOHH PSMD3 SERTAD4 MCM7 ESYT2 ZNF597 CYP27B1 WDR74 CCDC9 FBXL20 SRXN1 NUDT15 TXLNG ANKRD6 FAM120AOS GPBP1L1 BRCA1 COL5A1 CDKN2C KCNJ18 ESS2 CDK11B PARD6A TKT RPLP1 PRR36 GOLGA4 HCFC2 PLXND1 SLC17A9 SETD7 CLINT1 HRAS GSG1L KLHL21 ATP1B3 RHCE TGFBR3 VIPR1 MDK C12orf75 SRP19 BTNL9 PTPN6 SMIM20 CLNS1A METTL27 ZMYM1 NDST1 GLS ATF3 CACYBP RAB6A MAP3K13 SHC1 NSD1 MTFP1 CD74 BCL11B SULT1A1 TRIM55 GFI1 SMARCD2 PIAS1 LMNB1 ZDHHC11B PPFIA1 FOXL1 CIPC VASH1 CDC20 MRPL33 ZNF613 TFDP2 INSL3 PXN ROMO1 TRIT1 TRIM5 SEC11C ZNF419 UBE2D3 TADA1 CPT2 ZBTB18 LAMB1 INIP VMA22 RLIG1 KRT83 IER5 CGB7 SELENOW CPT1A DAAM1 USP2 G6PD GOLGA1 MAP2K1 CYB561D2 ZNF700 SMIM29 ZNF559 INSIG1 TSKU GNL3L MFAP1 ZNF584 INTS11 RBPMS2 GATA2 TUG1 DLGAP2 IL13RA1 ARHGDIG C16orf82 ZCCHC3 HLA-DRB5 RAB28 FOXQ1 ERCC1 GPHRA TMEM114 SHB AKT1S1 TNFRSF6B DDX24 GPR32 AFG3L2 GPATCH2L PLK3 CERS5 ZNF100 SAMD4B HECA HPCAL4 CEBPG TMEM125 TYW3 ZXDC CATSPERG NLGN1 TRIM36 PRP4K TRAPPC11 REXO1 PARP11 SMDT1 GTF2H1 N4BP1 VAC14 VPS4B TSC22D4 FOSB NEU1 PDE8A ACSF3 PSMG3 LDHD CCDC71L KCTD15 FXR2 SOCS1 U2AF2 EBP ZNF211 NPR3 CORO7 SLC15A2 FAHD2A BCAR3 DELE1 PER3 ARHGAP33 MFN2 SCAMP2 NOP53 CHRNB1 RABAC1 SLC7A5 PYGB TAX1BP1 ASH2L LDLRAP1 FBXO21 PRX SLC30A1 ZNF433 ATG101 CNOT3 LIX1L JOSD2 SDHB AMD1 IL22RA1 DPEP3 VSIG10L ZNF608 CYB5A FGD3 TMEM14C MAMSTR ABTB1 KAZN CCDC34 PGCKA1 C1orf116 MICALL2 KIAA1210 CCDC14 PNKP YWHAZ CDK20 CD37 PHACTR3 PRDM9 ZNF763 HRC RRAS TMEM88 MUS81 IKZF1 MTIF3 FMN1 MORF4L1 HAPLN4 BCL2L14 SOAT1 RIOK1 SMPD3 RMDN1 BMP2 C1GALT1 SPATA16 GTF2F1 ELAPOR2 LIPG FBL HECTD1 DOCK7 RHCG CRYBG2 RNASEH2C ECE1 COTL1 PFKFB2 FGGY TRNT1 BLZF1 NRARP ADAMTSL5 NAP1L5 RAP1A CYP2F1 PIP4K2C NAT10 EXPH5 BTBD8 KYAT1 RHPN2 SMAD2 ZNF695 ANP32A ATAD3A RPS21 MACIR TRIM59 ZNF704 ZBTB22 CTDNEP1 DIS3 WRAP73 ZNF799 IQGAP1 RYBP GNAI2 BKGD RNF5 PSMB1 TXNL4A LPCAT2 WEE1 TRAF2 CMA1 COPB2 SNX32 ZNF747 DMWD FBXO27 CHD6 ARL2BP TCF12 TRIM24 KCNG4 ATP6V0A2 SPIDR SERF2 SSH3 TBC1D2 IFI6 TSC22D2 SCGB2B2 NKTR P2RY2 NOL3 PRELID3B FAM156A DDT CTBS ERRFI1 TP53TG3F ZNF136 GPR3 EGFR MAK STPG2 SLC38A1 ENC1 RALGPS1 TOMM40 USP9X ZBTB38 ADAMTS17 SDC2 EIF2A H2BC17 ASTN2 MAP3K7CL MTF2 PITPNM1 STMN1 ARID1B CSNK2A1 DMBX1 NDUFS6 ANKRD22 SAT1 TRUB1 B4GALNT1 SPINDOC BRD3OS PBX4 PTMA MRPS26 JMJD6 RCN1 SREBF2 ZNF841 FTL PRPF40B FOXO3 DCUN1D5 ASB8 GPX1 SLC22A31 JUNB PHLDB3 KBTBD12 EEPD1 PLOD1 PLXNA1 SACM1L GRIN1 LTBP4 PDGFA PTPRJ MRGBP PPP5C ESRP2 ETFB COQ8B ZNF524 TNFRSF8 EIF3B ALAD ARRB2 VWDE MMP24OS ETS1 NDUFA8 RNF223 APOBEC3B NR4A1 PTPN12 CELF6 PKN2 DNAJC13 NEBL MTMR1 GATM SMIM10L2A ZCCHC24 COX14 OTULINL SGPP1 LENG1 PDPR XPO6 RBM33 ABLIM1 GTF3C4 PHF1 ANXA6 NTMT1 UXT IRF2BP2 ZNF500 CCSER1 TTC29 GAPDH LGR4 AARS2 HMGA2 CMIP TWF1 MFSD12 CDH4 MRAS EID2B MTMR9 ACADVL EGLN2 FRMD3 TSNAXIP1 FERMT1 LRFN4 MCEMP1 AAAS ZNF146 FAM167A AMOT SLC38A12 KCNK9 LRRC61 CLIC4 MYO10 FBXO11 CDK15 RTF1 ATR SLC35E2B MPI MAN2B2 ULBP2 DERL1 SLC7A8 RELB TMCO4 LRIG3 HNRNPA1L2 B3GNT3 GJB4 KLHL36 ZBTB46 SDCBP2 CBFA2T2 ZBTB48 SGK3 ERP44 IL20RB GCHFR C2CD5 LRP6 NKX3-2 PPM1H MRS2 VASP SLC18A2 MZB1 SPCS3 RAB39A NDUFA7 ST7L NCOR2 LTBP2 UHRF1 HES4 SLC28A3 PNRC1 ADAM33 FABP6 DPCD ARG2 TMEM120B UGGT2 KPNB1 SRSF3 ST18 PALS1 CYSTM1 UFM1 TPCN2 GTF2IRD1 CIAO2A FNTB WDR17 SH2D5 FYRD1 RIT2 SMUG1 ABO ACOT13 AMN1 ATXN2L PMM1 DENR UQCC3 CAPNS1 ABHD2 POU2AF3 GABBR2 TBL3 RBIS PAQR4 SELENOF ZNF630 ZNF286A FAM156B LAMP1 CLCN3 TBCD NSMF TREH CLDND2 MYO1H RBM14 TCHH PLK2 RBM3 IST1 EIF2S1 ZBTB32 VRK1 TENM2 FHL1 ATAD3B PRKAR1B ZNRF3 FHAD1 CIRBP ZNF385A NSUN3 GMEB1 LDHB ZNF558 FGD4 TRMT10B ANGPT1 CLSTN3 EIF4B RAP1GAP SERTAD3 GRAMD1A KDM6B SCARB1 FKBP8 TELO2 WWP1 SWI5 PRKCG PHF20 PLPP4 ZNF331 RSPH4A TCEA2 TNNI3 MYLIP ZNF709 TSPAN13 HIPK3 H2AC16 CARTPT P2RX7 SPRYD7 NPTN TTC4 H2AC6 MCMBP MINDY2 GUCY1B1 ZNF543 SFR1 DIAPH2 GOLM2 HDDC2 CUL7 ECH1 LRFN1 CRIPT NAA60 TAS1R2 SLC22A23 BCL6 CYP46A1 AAGAB NUDT18 CMAS SAMM50 NGRN CA5A ZNF772 TPRG1L UTP15 IQCC PABIR3 SMTN MDGA1 ABRACL IFT27 SAP130 CC2D1B PADI3 TMEM147 MIA GPRC5A POP4 CASP9 CENPH CTTN PPP1R12A NIPAL4 IFI16 TEAD4 SCFD1 PLEKHH3 TMEM222 TEAD2 ERCC4 CLPSL2 C12orf76 NAA50 NKX3-1 NAIF1 SET ARHGEF28 ZNF14 HSPBP1 EEF2KMT OR2K2 RAI14 PGAP4 TEN1 CFAP251 EPHB3 CACUL1 ACSF2 BSCL2 KCNC3 ODF2 LTA4H UBE2J2 E2F5 SEC31A MATCAP2 PLS3 PNP NEIL2 RHEBL1 CLP1 CELSR2 CEBPB H3C1 SLC35A1 ATP2B1 RPS16 TUBGCP2 GLS2 DNASE2 TCF19 ATF7IP2 TMEM168 CREBZF CDH3 RGS14 KYAT3 ADAM8 ATP6V1E2 DUX4 GARNL3 ZNF544 CLASRP KLC3 GGA2 PDHA1 NISCH JMJD8 SH3PXD2B RNF212 ZNF875 KCTD12 CACFD1 H2BC21 WAS SEC24A ZBTB7C NDUFB4 GNA12 ZNF324 HSPA1B EREG ADD3 ZNF428 FAM13A SORD ZFP42 PRDM11 MN1 SLC10A3 ZNF580 H2BC18 MSH6 WASF3 CCL17 SAE1 SMN1 SUV39H1 OTUD5 KCNH2 CTSB TUBGCP4 NF2 PAXX DST MYL6 GGCT STARD9 KLHL11 NXT1 LY6D BFSP1 POLD4 ID1 GPSM2 MAN1C1 CLDN4 SUPT5H HSD17B14 GPX2 MAN1A2 ISOC2 SMAP2 FGFR1OP2 ZNF320 CNN3 FUT1 GANC STRA8 ZFAND1 KMT2B SMG9 ZMAT5 CHCHD7 TRMT10C TES PTCD2 MAP1B TMEM129 FEM1A TACC2 ZNF132 SEPTIN11 GTF2E2 SNX10 DHDH KANSL1 USP3 SLC38A9 PUM1 SESN2 PMEPA1 ARAP1 GLYATL1 SLC1A3 KLK11 FAT4 ZNF773 KCNB1 DAPK2 ANKK1 ATP6V0A1 AHNAK XRCC5 PPM1N ZNF33B SULT2B1 KIAA0513 NAGA H3C12 MIA3 SELENOM SEL1L2 EMC10 KRT16 ZNF587 SHH DRC4 PRXL2A NDRG4 ZFP90 MECR LMTK3 GALNT15 LATS2 TIAM1 SCAF1 CDH11 PARK7 PTH2 GALP ZNF468 H3C4 RCAN3 RANGAP1 FHOD1 THBS1

Column: 41467_2025_66007_MOESM12_ESM.xlsx-KLF5_activated_H3K27ac_AsPC1-Nearest_Gene_Name
Genes (571): CYP4F3 ST8SIA4 INPP5A MB LY6G5C DSCAML1 MICAL1 C13orf46 LAMB2 VWA2 DGKD OR5AK2 FBRSL1 TFAP2C CDK6 KLHDC4 HIPK2 GLI2 COL6A2 PTK6 CAST SULF2 ALOX12 GRAMD1A UBA1 CYBRD1 TUBB6 HMG20B CHST15 ABHD2 TEX19 LDLRAP1 DDAH2 MRPS10 IGSF9B GFM1 ATP6V0D1 ODF1 ZBTB7B MMP23B ADCY7 ALS2CL PIK3AP1 ARTN WNT11 RABGAP1L LGALS3BP EPHA8 CCDC174 FLVCR2 CD300A SPINK9 SNTN PAQR6 ATG16L1 RASSF5 DKK1 NSD2 ICAM2 C6orf132 NEMP2 ANKRD23 KIF5B SLC15A4 CD164 MBOAT1 ACTL7B TFF2 NXPE3 CHST2 PRKCZ ALPP RALGPS1 PAG1 AGPAT2 IGFBP3 DUSP18 MIER3 ABTB2 TOX3 ATP6V1G3 PRDM15 KRT17 WASF3 TOB1 ASAP2 SLC23A2 TSC22D4 KCTD7 CFAP46 NCOR2 LMBR1 GRID1 CYP2A13 OLFML2A S100P NPSR1 LUM OTOP3 MINK1 OR10AC1 IGFBP6 FXYD3 BCAR3 ALPG CCDC112 MORC3 ABLIM1 ERGIC1 GNPDA1 URI1 SOCS7 NDST1 PHLDA3 ARMC3 PDGFA CFAP144 TMT1B ZNF318 MUC21 ANKS6 WDR38 SNCG HOXA1 BIRC6 RPL32 SHANK3 PDE8A SLC9A3 DENND2C TMEM238L OR10H5 CLSTN1 SNX9 CAVIN3 CCL20 CXCL17 SRPK3 VPS37D DOK7 PRRC2B EPPK1 OCIAD2 CNKSR1 EIF3A SYNC BCOR RTTN CFD KCP TERT TRIM29 SLC35B4 DDX28 ZNF185 ITPR3 PLPPR2 GAST ABHD12B KCNQ1 TRIB2 IQANK1 SPCS3 CSRP1 TMEM164 SATB1 KIF13B WNT10A BMP1 GPR132 PAWR NSMF DDIT4 CNPY1 BARHL1 TNIP1 DUSP5 HOXC13 NT5C2 CHCHD6 RGS1 GPN2 RXRA PLAAT2 PARP14 CD82 MAFB GPC1 LRRC32 STN1 SERPIND1 IRAK1 GPI CNOT12 LGALSL PBX4 CSNK1E CEACAM18 SH3TC2 DCTD XPNPEP2 ALAS1 SBNO2 IFNGR2 CD7 OPN1MW FBXL3 CYP4A22 TIMCC CDC42BPB FBXO44 BCO1 RNF217 TMEM170B NRP2 GPRC5C DUSP14 GPR142 TRPV1 PCBP3 GANC DNAJB6 MACF1 HIVEP3 MLYCD RNF223 MCF2L PLXNA1 RASSF2 HSP90AA1 RALA FOS MUC2 SPINT3 GALNT9 CDH16 TCP11 TRIB1 CDH1 VPS4B CDKN3 APLN TP63 TRAK1 TREX2 NFATC1 FBP1 PPP1R1B GUCA2A NKX6-2 HEXD APBA1 TRIM14 RTN4RL2 ZC3H4 SPMAP1 ARHGEF16 GPR143 TNNI2 TAF1B KLF13 GATA5 A4GALT NT5DC4 ID1 NOM1 SSH3 KCNK1 ARHGAP27 SPINK4 LPP GPR35 SIK2 SPIN2A ZMYM2 TENT5B PADI2 PLEKHA1 MUC5B ADGRA1 SERINC5 VDAC2 WNT7B CAV2 TGM2 VILL COBL EPHA3 MLLT10 MUC4 STRN4 MEOX1 SLC15A2 XIAP XPA FA2H BTBD16 MMP28 PSRC1 HMBOX1 ALPL IZUMO2 ITPK1 THY1 PTGES DAB2IP RBFOX2 SDC1 CLTB GALNT12 PJA1 TRMT61A ANXA2 JADE1 SH3YL1 KDM4B ZNF83 COX7A1 VDAC1 SMAD6 SLC2A5 NR3C2 PCDH19 ADCY9 HRH1 OCA2 CCNE1 MLKL CAPN1 DUSP16 SPIN4 TGM1 COL9A1 CCDC85C WBP2NL PPP1R36 SLC6A8 INSIG1 SYCP2 MISP B2M FBXL2 SLC22A7 TMEM190 ZNF787 RNF19B MYBPH MAD1L1 CMTM4 TIMP4 PLXNB1 MAP3K8 PTDSS2 C1GALT1 ATP2B4 KDELR2 DNAJC1 CRYBG2 DDX43 INTS8 IL38 CLEC16A SLPI TFEB SPTBN2 PRR5 EMX1 ST3GAL4 HACL2 ARRDC2 ACOT7 TEX35 RHOU OXSR1 DENND10 SNX19 RREB1 TP53I11 CDC7 GPR37L1 CST3 CDYL SERPINB5 MACROH2A1 KAT14 GJB4 AQP9 ENTREP1 PLAT ABO TNFSF18 PLCE1 SLC46A3 PLEKHM1 PCOLCE2 ABR CDK5RAP2 CPNE5 THAP11 FAM53A ESX1 MYEOV KBTBD13 GPBP1 NAXD PODXL NSG2 SMIM38 RPRML NECTIN1 FAM25G B4GALNT3 IGFL4 SOCS3 PRRG1 NUDT6 RPL8 EDAR DLL3 TBC1D1 PDP2 SPON2 ADAMTS17 PPP1R15B MDK TMEM220 OPA3 RDH13 USH1G CEACAM1 EFNB1 C4orf36 LTBP4 MYBBP1A SLC2A9 DRC3 PEF1 TTC22 CALB1 HYAL2 MGST1 ARPC5 UBE3D LMTK1 ABCB11 CSRP3 PRXL2A NHERF1 SERPINB1 PNPLA7 TRPV3 COX6B2 CRACDL IP6K2 PITPNM3 NAP1L4 BDH1 RABAC1 RFLNA SYNPR SIRPA EDN1 ARHGAP23 PPP2R2A MBOAT2 ZBTB46 GTF3A ADAP1 PKP1 ASB1 CD22 EFHC1 ABTB1 ZSWIM5 ADCY8 TRIM33 C19orf47 C20orf204 ERG28 FADD ELOB UNC5B CYP4F12 AKNAD1 TRAPPC12 VPS54 GJB3 SUCLA2 FABP3 MZB1 STARD8 CHAC1 CTSS TNFRSF6B PRDM11 FAR2 JPH2 SLC12A7 EXOC6B PLA2G2C CRIP1 S1PR4 GPR17 SAMD13 NOXO1 GCNT3 MYCBPAP PLAAT4 MAP2K2 ACTB ATXN7L1 PCDH1 LAMA3 DOK5 LPCAT1 IFITM2 TGM3 CDK18 AIFM2 SOWAHC PRAM1 SIPA1L3 LAMP1 TBC1D14 ADSS1 HES5 AMZ1 FOXC1 SUN1 EIF3J TFF1 ANXA3 CABP1 TTC16 AKR1B1 ZHX2 TLR10 HINT1 LIG4 TMEM50B LAPTM4A BLVRA NDFIP1 OBP2B CDC42BPA RCOR1 SPOCK2 DGKA CDK11A WDR11 DDR1 ZNF133 ITPA ELF3 CPZ PTMA HSD11B2 FEM1C OTUD1 SPDL1 IL10RB GUCA2B GPR20 IRF1 ARHGAP21 FRMD7 LRRFIP1 XRCC3 LHFPL2 AGRP TCF3

Column: 41467_2025_66007_MOESM12_ESM.xlsx-KLF5_activated_H3K27ac_T3M4-Nearest_Gene_Name
Genes (636): PODXL AAGAB FAM25A MAGEF1 SIPA1L2 NFATC2 MCUR1 SSPN DCP2 FGF3 VAV2 AGTR2 MAFB LY6D BCDIN3D NOM1 TRAK1 LAPTM4B ITGB4 SMIM18 RCBTB2 CLCF1 LAMA3 PRDM1 PSD3 UBR2 GRB7 NFRKB CST9 TMCC2 HSP90AA1 PGLYRP3 JARID2 GLYAT RIOK3 GJB5 MOB3C CAPN13 ARTN MARCO S100A10 PDXK ZDHHC7 C11orf87 ST8SIA4 EXT1 ITPA SCGB3A2 AHDC1 BTBD16 EBF2 DDX42 CASZ1 FBXO46 SAMD9 NEMP2 CCDC85C S100A6 RTTN B3GNT3 PPP2R2A KRT14 SCEL TEX44 CALB1 PTBP1 KRT8 BCKDHB CFAP74 ASPRV1 SH2B2 SLC2A9 ADORA2B ALPP KALRN GTF3A CFAP46 FBXL2 ABTB2 TNS4 FBXO7 SBF1 RNF217 PDZRN4 ABLIM3 ANKRD40 TRPS1 DCTD EXOC6B TXK PBX4 RELT LY6H UNC5A SDC1 TRHR KDM2A VANGL2 TMEM108 CEP170B ABHD17C LDLRAP1 PLAAT2 ACSL3 KCNN4 KRT5 RHPN2 CAPN1 CSTF2 EPHB3 INTS8 SHANK3 MYOF LTBP2 CPNE5 IER5L CCNA1 SPIN4 CRYBG2 TGM1 TIMCC C13orf46 PTPN13 HIVEP3 CXCL17 ZHX2 SLC45A4 LDLRAD1 CAV2 RREB1 UBE3D NNMT B4GALNT3 CLMB SEPHS1 JUP SLC16A5 TNIK KCNK1 FLNB DNAJB2 PPARGC1A TGM3 CIDEC CDR2L PARP11 DIAPH1 CD22 PTTG1IP NOVA2 FA2H AJUBA RIOK1 CRACDL COX6B2 TBX19 NHERF1 IGFL1 CAPN2 CSRP1 VWA2 AQP2 RPE65 MB CARMIL1 MICALL1 DENND3 FDPS FBP1 CIT DNAJC15 RALA GDA NUDT6 BPTF CTSS MCTP2 ADA2 ADAP1 LAMB2 ZFP42 LBHD2 MED15 RPAIN STRIT1 OLFML2A GJB4 CCL28 LGALS3 MLYCD USP25 KLHDC4 HRK C1orf116 TESMIN SNTN ARHGEF37 P3H2 PTGES XRCC3 TRMT61A ZC3H4 TMEM45B SH3PXD2A TNFAIP3 KLF12 KIF13B AJAP1 SLCO3A1 CDC42BPB FEZF2 BCAR3 DUSP5 MFSD2A AHNAK2 RHOD SFMBT1 EIF3J S100A2 ADGRL2 PROSER2 PIGU HRH1 TSPYL5 HRNR LRFN4 SH2D3A ARHGEF17 FBRSL1 NTN4 ANK1 ANKS6 SI PTK6 KANSL3 TCP11 EDAR ORC4 MGAT3 PRR5 ADCY7 AKAP13 PSG1 WBP2NL BTBD3 ADCY8 ARHGAP21 CD9 DAPP1 IKBKE COX6C FAR2 MGST2 NR1D1 KLK11 TCEA1 TOP6BL RNF19A STK24 PLXNA2 GCNT3 ABCC9 ANO1 ITPRID2 S100A11 RRAS MGST1 RCC2 POLR3GL TNFRSF11B PLAUR MYO1G PDCD6IP TEAD4 NOP53 PI3 CDYL CIZ1 DOK7 LRRC42 SAP30BP LAMA5 RGMA SPINK9 MPEG1 ABTB1 ABHD12B SPAG16 PIP5K1A YPEL2 PLPPR2 TLE5 PPHLN1 EGFR BCAS4 PRF1 MRPS18A DAB2IP OR1M1 SPTBN2 SKAP2 CAST COPG1 EVL PKP1 EPHA2 DAGLA ADAM8 CDKN3 FADD NSMF BEGAIN CRNN PLEKHA1 PANX1 TSPAN9 SLPI IL20RB ZPLD1 ZNF438 DENND10 MC1R ZNF83 MYL6 OTUD4 SULF2 PLXNA1 TUBB6 DDX28 C6 NPSR1 IPPK MYEOV OPTC RUNX1 LYST TNFAIP1 MCAT TINAG ZDHHC5 PRXL2A C12orf75 RAB31 CHST2 CDC42EP4 INSIG1 CSNK1E HOXC13 TANK TRIM29 RIMKLB ZNF362 ZNF318 RPTN CARS2 NPTN SLC12A6 OSMR OTUD1 SRPK3 MBOAT1 TPD52L2 P3H4 ETNK1 KIAA0040 KYAT1 KCTD21 LRIG3 CDH1 NSUN3 MAD1L1 SMIM38 HTR1D PTPN1 GATAD2A OPA3 TPM3 MINK1 COQ2 PAG1 RAB11FIP1 GJA5 FTSJ1 TECR PTPRZ1 BMP6 PINK1 PLPP7 XPA CLXN B3GALT2 BCL2A1 PITPNC1 AGPAT2 PROM2 FOSL2 BCHE TMSB4X ZFP36L2 NEDD9 ZFP90 CAPZB IL7R SPDL1 CDKAL1 DVL1 MBIP ELF3 DNAH11 SH3GL3 MMP23B PPTC7 EFHC1 GANC SORL1 MICAL2 TP63 KRT6A SSUH2 GNPDA1 CPLANE1 AICDA PKP3 PLEKHG5 DYNC2I2 PLCD3 BCAT1 JPH2 PROC CDC7 SPINK4 MUC15 ST6GALNAC2 PXN CPNE8 DAPK1 EPB41L1 TRIB1 F3 TMOD3 HIBADH IGFBP3 ERGIC1 FOLR1 TLR10 SERPINB1 ETHE1 DAAM1 ATP6V0D1 GALNT17 THY1 RANBP9 TRPC7 TLCD5 IL38 VILL DGKD EDN1 SPDYE1 OXSR1 CAVIN3 SLC9A8 DOCK5 KRT24 PXMP4 AMFR COTL1 IL1RAP GJB3 CDC20 CCND1 TAC4 TMPRSS5 RIMS1 SLCO1B3 SRMS KRT17 AMN ST3GAL4 AQP7 SRP68 C19orf33 UPK2 ACTG1 ZBED2 KDM5B TOB1 CTNNA2 RP1 SLC39A1 NHSL3 CIRBP TWIST1 DLL3 TBC1D1 RBMS2 SH3GL1 KLF13 P2RY2 ALS2CL SPTBN1 SLC9A1 CAPNS1 HOXA1 MST1R FBN1 TLR5 SERINC5 SLC75A1 SOX5 CCNY ACTB PERP PARD6B FAM20A ARPC5 STARD13 C1orf226 OGDH RAPGEF3 RAC1 RAC2 TEX46 WWC1 HR MNMIP1 CDH5 MISP DDX47 GRID1 ALDH3B1 OSTF1 TTC16 DSP EEIG2 GAB2 CHST15 MYH14 GPR37L1 ZSWIM6 CCN3 MDFI FOS PDHA2 ETS2 TFAP2C PEF1 JADE1 MRPL38 STRIP2 DNAJB1 YWHAZ SOX13 NSD2 MAP3K6 IZUMO2 ITGA3 MEAK7 ANKRD23 EMX2 LRRC32 TRIM25 ABO VASP AGAP3 RXFP1 HINT1 LLGL2 EPPK1 CYB5R3 ANKRD52 APOA1 DENND2C CCDC134 SMOC2 RELL1 RAPGEFL1 RALGDS NCOR2 NUDT18 MNT TBC1D22A NSMCE2 C6orf132 PITPNM3 HTR2A WNT10A TMEM230 CHCHD6 DCTN2 LAMB3 SPANXB1 BRINP2 SP1 BAG1 VSIR GPC1 GPR84 RASSF5 SYT8 GJD3 BAIAP2 CACNA1E ANXA2 MPRIP SMG9 AQP1 PSCA ARL14EPL CD27 CEL TPRG1 TRIM16 CEP295NL A4GALT ARAP1 CDK5RAP2 FANCE MEF2A TRIB2 NT5C2 OTOP3 GLI2 PDLIM4 PPL TUBB2A CCDC187 SNX9 TNNT2 MSLN ST14 PDLIM1 RDX PIK3AP1 KRAS PALLD

Column: 41467_2025_66007_MOESM12_ESM.xlsx-CB6644_H3K27ac_Down-Nearest_Gene_Name
Genes (284): TMEM60 NOVA2 ABO TRAF3 ZFAND6 BDH1 CCN2 TOMM40 MATN3 XRCC3 FGF18 DPYSL2 SPIDR ADRA1B RIPOR3 MICAL2 PARVB PKP2 ALPI RHOU GTF2I MSRB2 DTX4 ZDHHC22 C17orf107 SLC47A2 C11orf58 LYRM1 SH3BP4 LAMA2 TSPO MYEOV CCDC179 DDIT4 KRT4 PNMA1 LMTK3 LPCAT4 CSTF2T SLC22A16 BRINP2 BOK SMIM23 KATNA1 NFIX BMP7 CTNNAL1 ZMIZ1 MAPRE3 VPS54 SLC22A7 AKAP6 NR4A1 SMIM38 TMEM120A MAG IL40 PDZD8 C1orf226 AMIGO1 CYP26B1 TSPAN14 PDGFB ITIH2 PARD6B CTAGE1 LIG4 ACTL7B EXOC6B ZNF318 SLC35D4 CARMIL1 RFLNA ETV6 GPR161 MYOM3 SEMA3A EMX2 ANXA4 INPP5D PADI2 ATAD2B TBPL2 ELFN2 WASF3 INPP4B CHD1 ETF1 KLF9 MATR3 RANBP9 CLDN23 GNGT1 PDE1C RBMS2 TNFSF18 TP53I11 HEXB BCKDHB PPDPF TFAP2C TPCN1 MDGA2 GINS1 ATXN7L1 GLRX5 MELK EDN1 CUL3 GSN TRA2A SEC63 MAP4K4 PPP6R3 TBC1D8 DHRS12 HSPA12A ATP10B NAXE FXYD4 MARCKS GNS MAT2B ZFHX3 LATS2 RAPH1 MYBBP1A SPNS2 BOLA3 CHD1L OXA1L SRI PSD2 CDC42BPA PIP5K1C SLC23A1 TRAPPC10 INPP5A SLC38A4 SLC6A20 KLK5 TBC1D1 TMTC2 RHBDD2 CCDC34 HSPB1 GLI2 TOM1L2 NUDT6 LPIN3 WDR11 SSR1 PDE4D AGBL1 C13orf46 CSRP1 RASL12 LRRC17 A4GALT NKX6-2 UEVLD SUCLA2 CLDN1 KLF3 INPP1 TTC1 CYTH3 TMEM87B ACVR2A PLA2R1 FBXW11 PRPS1L1 KCNC4 CD164 TSPAN11 AXIN1 CDH13 JUN PIM3 FAR2 MROH1 FBXO32 TIMP4 LIMK2 CABLES1 IL4R CIMIP1 APOA1 GRIN2A PDSS1 CCNP PTH1R MB ROR1 TSEN2 HCRTR2 PRR5 EHBP1 KIF7 STARD13 PROZ PRMT2IP GAB2 NECTIN1 NOSIP CDKN2AIP COX5B STRA6 MRAP ELF3 BCAR3 NRP2 ACOT11 SPATS2L PLEKHM3 PPP1R12B UGT2B15 TLR10 ALOX12 PRR18 UGT2B10 SCML4 STRN4 DNAH3 SPCS3 PLAC8 PKN2 GLRX3 MCFD2 GTF2IRD1 VPS37D PPP1R1B OXR1 ARFGAP3 GDPD3 RABGAP1L CHD9 ABCA13 TIMCC SYF2 WNT6 OSBP2 STMP1 TEX264 DGKD AFG2A TTLL1 KALRN ARID1B GPR37L1 TMEM144 FAM180A KYNU ZC3H12D NINL GNG11 PSMA6 PNO1 PODXL PBX1 SYNGR3 PIGU SPTLC3 MICU1 DAB2IP PALLD STS FBP1 ABR COQ2 ST3GAL4 PPP2R2D FBP2 GNE EEA1 CNGA3 SAMD13 CREB5 GGACT CIZ1 IKBKB ARL4A OCIAD2 COL13A1
